Paper: PMC11565086
Gene lists read by software from the paper's tables and supplementary files (Rummagene). Names were converted to human gene symbols, whatever the organism studied; row order is not kept.

Column: humanfactors_v11i1e63341.nxml-Table_7-Unique_user_identifier
Genes (6): C2 C3 C4A C5 C6 C7
